Source: Rummagene, which extracts columns of genes from supplementary tables. Genes are given as human symbols even where the study used another organism, and not in the table's order.

Genes (20): PBRM1, LAMC3, TP53, KMT2D, NCOA4, NF2, ELOC, KMT2C, ATM, TTN, MTOR, NSD1, ARID1A, AKAP9, TSC1, REV3L, PTEN, FH, PLEC, SMARCB1
Column: jciinsight-11-209036-s266.xlsx-Fig_1A-GeneID

Genes (31): CRABP1, SPC25, DCN, ZNF219, MTOR, PPP2R5C, CDK11B, NBAS, LGR4, DNAJB12, LHX1, RBM5, NOTCH2, SLC17A4, SHPRH, ESR1, ZNF500, TESC, CYP2C19, HOXA3, SEC23IP, GIN1, NCKAP1, FBXW7, TAF7, DDX46, TMEM132D, TNXB, JAG1, ABCC6, HERC1
Column: jciinsight-11-209036-s266.xlsx-Fig_1C-GeneID

Genes (11): PIK3C2B, VHL, TSC1, PTEN, SETD2, BAP1, MTOR, TP53, TSC2, PBRM1, RHEB
Column: jciinsight-11-209036-s266.xlsx-Fig_2A-GeneID; jciinsight-11-209036-s266.xlsx-Fig_S1A-GeneID

Genes (8): MGAT2, CDKN2B, IRF1, SPOCK1, CDKN2A, MTAP, PSAT1, CSMD1
Column: jciinsight-11-209036-s266.xlsx-Fig_4A-Gene

Genes (8): STAT1, ZEB1, STAT5B, SIX2, CDX2, FOXP2, BMAL1, ETS1
Column: jciinsight-11-209036-s266.xlsx-Fig_S2C-TF

Genes (62): CXCL8, PGD, COL5A1, FASN, CYP8B1, CXCL3, ESM1, CCNE1, TALDO1, FAP, BUB1B, CXCL1, PECAM1, PPARA, CFB, C1R, TKT, CCNB2, CD274, COL1A2, G6PD, MAOA, CD8A, MGST1, C9, COL1A1, CD34, PDK2, CDK4, EOMES, PTGS2, BUB1, FN1, AURKA, CYP4F11, KDR, PRKAB1, CYP4F12, PRF1, CPT2, CYP4F2, IFNG, PARP1, CDK6, C1S, PRKAA2, ACACA, COL5A2, CXCL2, MKI67, F2, CPT1A, CYP4F3, POLQ, NNMT, CDK2, C3, ANGPTL4, MMP2, POSTN, IL6, VEGFA
Column: jciinsight-11-209036-s266.xlsx-Fig_S2D-Gene

Genes (5): CTLA4, TIGIT, PDCD1, HAVCR2, LAG3
Column: jciinsight-11-209036-s266.xlsx-Fig_S3B-Gene

Paper: PMC13596717 (part 3 of 3)
